Paper: PMC3329503
Gene lists read by software from the paper's tables and supplementary files (Rummagene). Names were converted to human gene symbols, whatever the organism studied; row order is not kept.

Column: epi-7-55.nxml--Ensembl_ID
Caption: TFs displayed either blood cell-specific expression patterns or are known to interact with HPTFs (**Table 2**)  Table 2. Potential HPTFs in Group ERUNX3HOXA9IRF4MEF2CIRF8MSC
Genes (5): MSC, IRF8, HOXA9, MEF2C, IRF4

Column: epi-7-55.nxml--Gene_Symbol
Caption: TFs displayed either blood cell-specific expression patterns or are known to interact with HPTFs (**Table 2**)  Table 2. Potential HPTFs in Group ERUNX3HOXA9IRF4MEF2CIRF8MSC
Genes (6): RUNX3, HOXA9, MEF2C, IRF4, IRF8, MSC

Column: epi-7-55-t1.xls-A_list_of_HPTFs-Ensembl_IDs
Caption: Supplementary excel file supplied by authors
Genes (64): SPI1, JUNB, CEBPE, EBF1, XBP1, BCL6, KLF13, HLF, ETV6, ZFPM1, POU2F1, PRDM1, TCF7, IKZF1, FOXP3, IRF1, ETS1, TCF3, LEF1, MYB, KLF1, NFKB2, BCL11B, LYL1, GATA1, KMT2A, FLI1, ERG, IKZF2, E2F1, FOS, MAFG, NOTCH1, MAFB, CBFB, RUNX1, STAT6, MEIS1, PAX5, BMI1, GATA2, IKZF3, BCL11A, STAT5B, RARA, NFE2, JUN, GFI1, BACH2, TAL1, PBX1, FOXP1, TBX21, GATA3, STAT3, POU2F2, NFATC2, ELF4, LMO2, RBPJ, HOXB4, POU2AF1, GFI1B, SOX4
